Paper: PMC11996622
Source: Rummagene, which extracts columns of genes from supplementary tables. Genes are given as human symbols even where the study used another organism, and not in the table's order.

Column: JDB-17-e70083.nxml-TABLE_2-annot
Genes (18): SVIL, ASAH1, CUBN, CETP, STOX1, MYLIP, TSPYL2, NQO1, BLNK, P2RX6, ACSS3, FHOD3, CSF1R, SNCG, AGBL3, AASS, RDH5, APOE

Column: JDB-17-e70083-s001.docx-0-GeneID
Genes (200): TGFBI, LPAR5, CD209, SUMO3, ABCB11, TPST2, SLAMF8, SLC31A2, GNA15, SYNPO, CETP, MFAP5, RDH5, CREB3L1, PAPPA, GSDMB, OR2W3, FZD1, IL12RB2, ADCYAP1R1, STOX1, FTL, EMCN, ADAP2, CHD6, SCAMP2, SLC27A2, GPHN, C19orf73, UCHL1, SH2D4A, SLC2A4, HPGDS, LILRB5, C6, ORMDL2, NQO1, VSIG4, MS4A4A, BAG3, MYLIP, SERINC2, IGSF21, CLN6, UST, TMEM63B, HAMP, FPR3, C1QA, HLF, RBBP4, CSRP2, PTPRO, GPD1L, DHCR24, KPNA2, SEC23B, MCOLN1, CD84, SLC37A2, LARGE1, CD28, RAB9A, NRIP1, P2RX6, TFEC, RALGAPA2, C1QC, KIF20A, P2RY14, PLXNB3, RHOJ, CD14, ABCA1, TLR7, AKR1C8, UCP2, RHPN2, SLC36A1, SERF2, CD163L1, IL10RA, TNMD, CES1, TAF13, ACSS3, CUBN, ALMS1, GCNT1, ARHGEF26, PCLAF, PLAGL1, CXCL16, ENPP2, VAMP8, GGTA1, P2RX7, S100A11, LGI2, SIGLEC1, SLC61A1, GPR34, DUSP10, GLB1, AKR1C3, H2BC14, KDM5D, ACP5, NCKAP1L, RAB7B, MFF, GABRB2, LEP, PLEK2, SFRP4, CDK5, DAPK2, ZNF385A, PDE3B, ASCC2, DMTN, NCAM2, C3AR1, MAF, LUC7L3, NDRG4, PRG4, GPX1, AMPD3, IGFBP4, SLC4A1, MOCS1, FOLR2, SVIL, SCIN, CSF1R, SYNE1, ADSS1, MELK, CD68, GASK1B, M1AP, ESR1, BLNK, SCN9A, ARHGAP11B, EDNRA, ATP6V1F, APOE, H3C15, SMOC1, FMN1, GPLD1, TPX2, CD163, CA3, TUB, CD4, HAVCR2, ZNF280D, MKI67, SLCO2B1, SESN1, YKT6, ADAM12, EPDR1, SMARCA1, VOPP1, GRIN2B, RNASE1, CTSB, KIZ, GFRA1, FCGR2B, MTSS1, IRF5, MYO5A, AASS, MS4A7, EMB, EPB41L4B, FGF1, BCL7B, AOC2, LGI4, FCGRT, MET, ASAH1, C1QB, PKP2, TOP2A, NBEA, TGIF2, MRC1, DIAPH3, SRPX, HNRNPH1, FHOD3, CPXM1, MAPRE1

Column: JDB-17-e70083-s001.docx-1-Gene
Genes (80): AGTPBP1, LIMD2, PRICKLE2, NRBF2, SLIT3, KLRB1, PTPRS, HSPG2, H2BC15, PHLDB1, CAVIN1, TNS1, TRIP10, LARP1, UBE2D1, C19orf38, CMTM1, PTPN14, DYNLT1, AOC3, MAP4, CMTM6, H4C15, ASAP2, TNS2, LST1, ZHX3, BACH1, GPR65, APBB2, FRAT1, EPN2, CFP, GNA11, TIMP3, TBPL1, DOCK1, NRP1, C16orf54, TCF7L1, PLBD1, BCL2A1, CDC42BPB, SPTBN1, PXDN, GZMA, LAMB2, ABHD3, H3-3A, LAMC1, FKBP9, NFIC, TLR8, AIF1, DIP2C, GABRE, EHD2, LRP1, RNF166, STXBP1, PLIN4, SORBS1, DENND2D, EPAS1, STK26, ATN1, MAST4, HACD4, EVI2A, CD3D, NFIX, CD48, P2RY10, FPR1, MPRIP, FRMD4A, CCR2, TLN2, EGFR, AMOTL1

Column: JDB-17-e70083-s001.docx-2-Gene
Genes (52): PIGY, MRPL3, SMIM30, MRPS35, TCEAL8, HIBADH, EIF2D, C2orf76, ADAM8, CCDC88C, RIDA, CFL2, TFB2M, TMEM69, IFT43, IFT46, MOB3A, FH, AGAP2, ZNF746, MRPL40, RNLS, MORN2, AAMDC, UBA2, MTIF3, PAIP1, TCTN1, CKS1B, TMEM14A, ATRAID, TIMM9, COPS4, NUDT15, NBEAL2, UNC13D, NAALADL2, NDUFS5, THYN1, KGD4, GNPAT, NLRC5, MNAT1, RMND1, CFAP68, AGER, HYKK, IFT52, HDDC2, PRKAG1, IFTAP, MRPL11

Column: JDB-17-e70083-s001.docx-3-Gene
Genes (59): TRPV2, GALNS, RPL10, VPS18, ATP13A2, SRP9, DPP9, RPE, SEC24C, BORCS5, DPM1, GATAD2A, FLII, NACC1, BAG6, APEH, ARHGEF2, WDR7, SLC9A1, NFATC1, SLC27A4, TRAF7, ARHGEF40, ZSWIM8, ZDHHC24, NCLN, ARHGEF11, HDAC6, POFUT2, PTPN23, PKN1, CLDND1, CLCN7, GAK, RSL1D1, CASTOR2, FEM1A, DTX2, NOP9, NOL6, VAC14, SBF1, ENTPD6, FLNA, FURIN, PRPF19, TMEM50A, PCIF1, MAN1B1, HGS, KRCC1, PPIP5K1, SPNS1, HCFC1, TGOLN2, SELENOF, DDAH2, PLXNB2, SEC16A
